Paper: PMC5673270
Source: Rummagene, which extracts columns of genes from supplementary tables. Genes are given as human symbols even where the study used another organism, and not in the table's order.

Column: jc.2017-00562.nxml--Gene
Caption: cases of RAPTAS (two with an SDHB mutation and one with a MAX mutation) (**Table 3**)  Clinical and Molecular Genetic Features of Non-VHL RAPTAS Cases Identified in the LiteratureSDHBSDHCSDHDTMEM127MAX
Genes (5): SDHC, SDHB, SDHD, TMEM127, MAX

Column: jc.2017-00562.sd1.docx-0-MPL
Genes (18): ALK, IDH1, RET, FGFR1, AKT1, PIK3CA, FLT3, GNAQ, ATM, KRAS, KIT, SRC, SMO, SMAD4, TP53, MLH1, HRAS, NPM1

Column: jc.2017-00562.sd1.docx-0-NRAS
Genes (16): STK11, GNAS, FGFR3, CTNNB1, EGFR, RB1, KDR, ERBB4, PTEN, ABL1, PTPN11, JAK3, APC, BRAF, IDH2, JAK2

Column: jc.2017-00562.sd1.docx-0-ATP1A1
Genes (14): NOTCH1, CDH1, VHL, PDGFRA, ERBB2, SMARCB1, MET, HNF1A, GNA11, FGFR2, CSF1R, FBXW7, EZH2, CDKN2A
